Paper: PMC10076348
Gene lists read by software from the paper's tables and supplementary files (Rummagene). Names were converted to human gene symbols, whatever the organism studied; row order is not kept.

Column: 41467_2023_37339_MOESM7_ESM.xlsx-TR-only_TR_up-gene
Caption: estimated the time required to reach half of the steady-state mRNA abundance from the **4**  Supplementary Data 4
Genes (188): ABLIM1 ABTB3 ACOT9 ACTA2 ADAM12 ADAMTS5 ADAMTSL1 ADCYAP1 AEN AHNAK AHRR ALPK2 ANGPTL2 ANXA2 ARID5A ARSJ ASIC4 ATG4A AVPR1A BCAN BHLHE22 BMP7 C1S CA13 CAPG CARD10 CAV2 CD34 CD74 CDCP1 CDH6 CDKN1A CEMIP CFI CGNL1 CHODL CHST3 COL1A1 COL3A1 COL5A1 COL8A1 CPT1A CSF1 DAPK2 DRAM1 DTX3L ECHDC2 EFEMP2 EGLN3 ELMOD1 EN1 EN2 ETS1 EVA1B F11R FDXR FGD5 FLNC FOXC1 GALNT17 GDF15 GFRA2 GJA1 GLIPR2 GNG11 GPER1 GRAMD2B GRIA4 GYPC HMOX1 HOXA2 HOXA7 HOXB5 HS3ST3B1 HTRA1 ICOSLG IER5 IFI44L IGFBP3 IGFBP5 IL6R INKA2 IRX1 IRX2 ITGA11 ITGB3 ITGB4 ITGB5 ITPKB KCND3 KIT LGALS1 LGALS3 LIPH LITAF LMCD1 LUZP2 MAN1C1 MLC1 MYL9 MYOF NACC2 NFIX NHLH2 NKX6-1 NLRC5 NPTX2 NQO1 OLFML2A P3H2 PARP14 PAX2 PAX3 PCGF5 PDGFRB PDLIM1 PDZRN3 PHLDA1 PHLDA3 PI15 PLAAT3 PLAT PLD1 PLXND1 PMP22 PODXL PPP1R3B PRDM8 PROX1 PRSS12 PRSS23 PTGDS RAB29 RBMS1 RELN RFTN1 RGMB RUNX2 S100A16 S1PR3 SEMA5B SERPINB1 SH3BP4 SHFL SHISA4 SHOX2 SLC25A45 SLFN12 SLIT1 SLIT3 SMAD6 SNTB1 SP110 SP140L SPARC SPOCK1 SPON2 SPP1 STAT6 STOM SULF2 SYNJ2 SYT12 TBXA2R TENT5A TFE3 THBS1 TIMP2 TMEM217 TMT1A TNFRSF10B TNFRSF10D TRIM22 UAP1L1 UBTD1 UPP1 UTS2 VGLL3 VSTM4 VSX2 VWA3A WLS WWC1 ZCCHC24 ZFYVE28 ZMAT3 ZMAT4 ZNF217

Column: 41467_2023_37339_MOESM7_ESM.xlsx-Partial_buffering_TR_up-gene
Caption: estimated the time required to reach half of the steady-state mRNA abundance from the **4**  Supplementary Data 4
Genes (104): A2M ADAMTS15 AGT ALCAM ALK APOBEC3C ATL3 BHLHE41 BMP1 CAV1 CCDC9B CCN1 CCN2 CCND1 CD44 CDKN2B COL14A1 COL1A2 COL27A1 CP CRISPLD1 CTSA DDB2 EDA2R EGR2 EHD2 ENTPD2 EPB41L4A EPCIP EVA1C FAM111A FAM89A FBLN5 FKBP9 FLCN FOXB1 FRMD8 GADD45B GATA3 GDF5 GFRA1 GM2A GNG12 GNS HRK HS6ST3 HSDL2 IFIT1 IFITM3 IL17RC INPP5D IRAK1 IRX3 KIF3B LAMA4 LAMB1 LHX4 LIPG LPL MAFF MAOB MMP14 MYH9 NCAM2 NEDD9 NEUROD2 OTP PAPLN PDE1C PGPEP1 PLEKHA4 PLIN3 PPP1R14C PRPH PRRT3 PVR RASGRF2 RHOJ RRAGD S100A6 SCARA3 SERPINE1 SERPINI2 SFXN3 SHROOM1 SIM2 SLC35F6 SLC4A2 SNX8 SPARCL1 SRF STAP2 SYNDIG1 SYNPO TFAP2B TGFB1I1 TGFB2 THBS2 TLCD2 TMOD3 TPST2 TUBB6 UNCX WNT7B

Column: 41467_2023_37339_MOESM7_ESM.xlsx-Full_buffering_TR_up-gene
Caption: estimated the time required to reach half of the steady-state mRNA abundance from the **4**  Supplementary Data 4
Genes (137): ADAM33 ADCY8 ADGRL4 ANXA11 APOBEC3D APOL2 ATP8B1 BCAT2 BDNF BEST4 BNC2 C1QL4 C1QTNF6 CA3 CAPS CAPS2 CATIP CCDC69 CD109 CD38 CDHR3 CFAP221 CFAP70 CFLAR CMTM1 CNN2 CREG2 CRHBP CRISPLD2 CSRP1 CXCL16 CYGB DDX60L DGKQ DLC1 DNAJC22 DPF3 DRC12 EBF2 ECE1 EDN1 EGF ENG EXO5 FAM114A1 FOSL1 FOSL2 FOXRED2 GLB1L GLB1L3 GPR37L1 GRIN2C GRPR HAPLN3 HAS2 HNF1B HOGA1 HOXB6 HOXB7 IER2 IFIT3 IKBIP IL10RB IL4R INSYN1 ITPR2 KCNK6 KLF6 LGALS8 LHX5 LHX9 LIMS2 LPCAT3 LRATD2 LRRC4C MARVELD3 MBOAT1 ME1 MYO1C NIPAL2 NPR3 NUAK2 NUDT19 NXPH4 OPRK1 ORAI3 OSMR PDPN PKD1L2 PLA2G4C PLCL1 PODNL1 POU4F1 POU5F1B PPIC PPP1R1B PPP1R42 PRRX1 PRX PSMD5 PTPRH RBM47 RELB RFTN2 RGS4 RGS6 RHOBTB3 RUBCN SAMD11 SEC14L6 SELENON SLC30A3 SLC35F2 SLFN5 SNTG1 SORCS3 SPINK5 SPRY1 STAT2 SULT1C4 SUSD5 SYNPO2 TCTA THNSL2 TICAM1 TIGAR TMEM163 TMPRSS7 TNFSF9 TPM2 TRAPPC3L UEVLD UST VMP1 ZNF474 ZNF528 ZNF717

Column: 41467_2023_37339_MOESM7_ESM.xlsx-HL-only_SS_up-gene
Caption: estimated the time required to reach half of the steady-state mRNA abundance from the **4**  Supplementary Data 4
Genes (456): AAMDC ABCA1 ABCB6 ABHD4 ACAA1 ACHE ACP2 ADAM9 ADCY2 ADGRG1 AFF3 AGTRAP AHNAK2 AK5 AKAP6 ALDH4A1 ALKAL2 AMDHD2 AMFR ANAPC11 ANXA5 AP5Z1 APC APCDD1 APP ARHGDIA ARHGEF10L ARL8A ASAH1 ATP1B1 ATP5F1E ATP5ME ATP6AP1 ATP6V0E1 ATP6V1G1 ATXN1 B3GALNT1 B4GALT7 BAALC BCAP31 BCL6 BEX2 BEX3 BLOC1S2 BLVRA BLVRB BRI3 BTBD9 BTG2 C12orf75 C1R C1orf122 C1orf198 C1orf54 C2orf72 C2orf80 C6orf89 CACHD1 CACNA2D1 CALB1 CALB2 CALM1 CAPNS1 CARD16 CBLB CCPG1 CD47 CD63 CDC50A CDH11 CDO1 CEP170B CHGB CHMP4B CHPF CHST14 CISD2 CLTC CNTN2 COL18A1 COL4A1 COMMD9 COX5B COX6A1 COX6C CPE CRELD2 CRK CRTAC1 CRYBA2 CRYL1 CST3 CTDSP1 CTNS CTSC CXXC5 CYB5D2 CYB5R1 CYSTM1 DACH1 DAG1 DBI DCLK1 DDT DGKI DIO3 DISP2 DKK3 DNAJB1 DNAJC6 DOCK10 DOK5 DRC1 DRC4 DTNBP1 EFHD2 EGR1 EI24 EMC2 ENDOD1 EPDR1 EPHX1 ERP29 FABP7 FAM120A FAM187A FBXO2 FEZ2 FHL1 FLNA FLNB FOXS1 FRMD3 FRMD4A FTH1 GABARAPL1 GALC GAREM1 GAS2L1 GATM GDI1 GGCT GLB1 GLG1 GNAL GNG2 GNPDA1 GPAT4 GPC4 GPM6B GPR137B GPT2 GRHPR GRIA1 GRID1 GRN GSTA4 GSTK1 GUK1 HABP4 HDAC7 HEG1 HEXB HK1 HM13 HPS1 HRAS HS1BP3 HSBP1 HSBP1L1 HSP90AA1 HSPA12A HSPA8 ID2 IFI27L2 IFI35 INPP1 IQSEC2 ITGA4 ITGA7 ITGA9 ITGB1 ITM2B KITLG KLHL22 KLHL25 LAMC1 LAMP1 LAMTOR1 LAPTM4A LASP1 LDLRAD4 LEPR LGALS3BP LHFPL2 LHFPL6 LIFR LIMCH1 LIPA LNPK LOX LPAR1 LRIG1 LRP2 LRRN3 MAB21L1 MAP1LC3B MAP6D1 MAPK8IP1 MBP MCHR1 MCRIP1 MDFI METRNL MFGE8 MFHAS1 MFRP MGAT4B MICOS13 MLF1 MMP15 MOSPD1 MPP1 MRPL27 MRPL43 MSRB1 MT2A MTCL1 MTMR11 NAA10 NAGA NAXE NBL1 NCALD NCS1 NDFIP1 NDRG1 NDUFA13 NDUFAF8 NDUFB2 NDUFS2 NEFL NELL1 NENF NFIA NFIB NFIC NHERF1 NID1 NPC2 NPTN NTRK2 OCIAD2 OPTN OSBP2 OSBPL6 OSTF1 OXR1 P2RX6 PALLD PALMD PBX3 PBXIP1 PCDH10 PCDH9 PCDHAC2 PCDHB5 PCMT1 PCSK1N PDE2A PDE8B PDGFA PDGFB PDP1 PDRG1 PDXK PEPD PGAP6 PIGT PIK3IP1 PIK3R1 PINK1 PJA1 PJA2 PLOD1 PLPP3 PLPPR2 PLPPR5 PLS3 PLTP PLXNB2 POLD4 POMP PPP2R2C PQBP1 PRCP PRDX1 PREB PRNP PROS1 PRPS1 PRR5L PRRG1 PRTFDC1 PSAP PSEN2 PSMB10 PTCHD4 PTGFRN PTP4A1 PTPMT1 PTPRE PTTG1IP QDPR QSOX1 RAB11FIP5 RAB12 RAB31 RAB32 RAB5A RAB6B RBP1 REEP2 REEP5 RETSAT RHOC RIN1 RND3 RNF217 ROMO1 RPS27L RRAGA RRM2B RUFY3 RXRA SARAF SAT1 SCAMP2 SCAMP5 SCG2 SCHIP1 SCOC SDC2 SDF2L1 SDF4 SEL1L SELENOM SELENOT SEMA6A SERINC2 SERPINH1 SERTAD1 SESN1 SESN3 SETD7 SEZ6 SFXN5 SH3BGRL3 SHROOM2 SIL1 SIPA1L2 SLC12A4 SLC22A17 SLC25A4 SLC35A2 SLC39A11 SLC52A2 SLIT2 SMIM29 SMIM5 SNCAIP SNPH SNX24 SORBS1 SORBS2 SPAG7 SPATS2L SPHK1 SPRED1 SPRN SPRY2 SPRYD3 SQSTM1 SRP14 SRXN1 STAT1 STIM2 SUMF1 SUSD1 SVOP SWI5 SYNM SYPL1 SYT4 TACC1 TAGLN2 TCN2 TENM2 TENM3 TFG TFPI2 TFPT THY1 TIMM8B TIMP1 TMED1 TMED3 TMED9 TMEM120A TMEM158 TMEM164 TMEM184B TMEM187 TMEM65 TMEM8B TMEM9B TMSB10 TNFAIP1 TNFRSF1A TOMM7 TP53INP1 TPPP TRAF3 TRAF3IP2 TRH TRIAP1 TRIB2 TRNP1 TSPAN3 TSPAN7 TTL TTYH2 TUBB2A TUBB2B UBE2V2 UNC5C UQCC5 UQCR11 UQCRB UQCRQ UROD USP11 USP9X VAT1 VGF VIM VPS4A VTI1B WASHC2A WDR1 WSCD1 WWTR1 ZDHHC24 ZKSCAN1 ZNF436 ZNF536

Column: 41467_2023_37339_MOESM7_ESM.xlsx-HL-only_SS_down-gene
Caption: estimated the time required to reach half of the steady-state mRNA abundance from the **4**  Supplementary Data 4
Genes (281): AASS ACTR3B ACVR2B ADAMTS17 ALMS1 AMH ANKS1B ANP32A ANP32E ARHGEF19 ARHGEF39 ARHGEF6 ARID3A ARID3B ARRDC3 ASIC3 ASPM ATG16L2 ATRNL1 AURKA BIRC5 BORA BRCA1 CACNA1B CACNA1E CACNA1H CBX2 CBX5 CCDC14 CCDC71 CCDC85A CCNB2 CCNF CDC20 CDC25C CDC6 CDCA2 CDCA3 CDCA7L CDK2 CENPH CENPO CHAF1A CHD3 CHEK1 CHIC2 CIP2A CKAP5 CKB CKS1B CLK1 CMTM7 CNTFR COL7A1 CREB3L4 CROCC CSRP2 CWF19L1 CYP27C1 DAXX DDX11 DEPDC1B DLG4 DLGAP5 DNAJB5 DRP2 DUS1L DUSP9 DYRK1B EFNA2 EFS EIF2S3 ELF2 ELN EMP2 EPB41 EXOSC4 FADS1 FAM53B FANCA FANCD2 FANCI FBL FBN3 FIGNL2 FOXP4 FTCD GADD45G GINS1 GINS2 GJC1 GLI2 GNB3 GNG8 GRIA3 GRM4 GSE1 H1-10 H3C10 HAUS5 HELLS HES7 HIF3A HMGA1 HNRNPA1 HNRNPA1L3 HNRNPL HRH3 IGDCC3 IGFBPL1 INAVA INCENP IQGAP3 ISLR2 ITGB3BP KANSL2 KCNN1 KHDC4 KIF11 KIF14 KIF18B KIF1B KIF26A KISS1R KMT5C KNL1 KNSTRN KNTC1 KRABD5 LBR LMNB1 LMNTD2 LMO1 LRRC4B MACROH2A2 MAT2A MCM4 MCM5 MCM8 MDN1 MED31 METTL17 MIS18A MKI67 MMS22L MOCOS MORC2 MTF2 MYBL2 MYO3A MYT1 NAV1 NCAPD2 NCAPH2 NDE1 NDRG2 NEIL3 NKX6-2 NRGN NTRK1 NUDT10 NUSAP1 OGT ORC1 ORC6 OSBPL10 PABPC4 PAIP2B PCLAF PCSK4 PDCD11 PDE3A PDE4A PDK3 PHF10 PHOSPHO2-KLHL23 PIF1 PIK3C2B PIMREG PINLYP PKDCC PKMYT1 PKN3 PLXNB1 POLA2 POLD1 POLE POLQ POLR2J3 PRC1 PRMT8 PRR5-ARHGAP8 PTPN1 PTPRU PXDN RAD51B RAF1 RASAL2 RCC1 REPIN1 RFC3 RNASEH2A RNF44 RNPS1 RPIA RPL18A RPS29 RRM2 RTL8A RUFY1 SAP25 SBNO1 SCRT1 SEC14L1 SECISBP2 SEMA3F SFR1 SFXN2 SGO1 SHD SHMT2 SKA1 SKIDA1 SKP2 SLC5A6 SLC9C1 SMARCD1 SNRPF SPC25 SRSF1 SRSF2 STK4 SYNE2 TAF1 TBCD TBL1X TCF3 TEX14 TFAP4 TFDP2 THOC3 TK1 TLCD3B TLE4 TMEFF1 TMEM131L TMEM168 TMEM97 TNNT1 TP53I11 TPX2 TROAP TTK TXNRD1 UCP2 UHRF1 UNG USP49 VANGL2 WDHD1 WDR62 WDR75 WDR86 WDR90 WIPF3 WNT7A XRCC2 XRCC3 YJEFN3 ZCCHC14 ZEB1 ZFP41 ZIC1 ZNF107 ZNF254 ZNF26 ZNF43 ZNF516 ZNF589 ZNF682 ZNF738

Column: 41467_2023_37339_MOESM7_ESM.xlsx-Full_buffering_TR_down-gene
Caption: estimated the time required to reach half of the steady-state mRNA abundance from the **4**  Supplementary Data 4
Genes (112): ACSBG2 ACTL6A ACTR5 ALKBH1 ANOS1 ARL6IP1 ARL6IP6 ASXL3 ATOSB BBX C18orf54 C21orf91 C5orf34 CALN1 CDKN3 CHN2 CMPK2 CNTN1 CNTNAP4 CTTNBP2 DACT1 DDX47 DLGAP1 DNA2 DSCAM EIF4E3 ELOVL4 ENOX2 EPHA7 ERCC6L ERGIC2 FAM171B FAM181B FAT4 FBXO5 FGF13 FKBP7 FUT9 FXN GABRD GLT1D1 GPR19 GPR88 H2AC11 H4C16 HMMR HS6ST2 IQGAP2 JPH4 KCNG3 KCNJ3 KCNK2 KIF20B KLHDC10 KLHL29 LGR4 LINGO2 LRATD1 LRFN5 LRMDA LYPD3 MMUT MYB NDC80 NGFR NOL8 NR4A1 NRG1 NTSR1 NXT2 OXLD1 P2RY1 PAPPA PAXBP1 PBK PCDH11Y PGRMC1 PLCL2 PLK4 PLPPR4 PMAIP1 PPAT PRELID3B PTER RAB33A RADX RASGRP1 RLIG1 RWDD3 SAMSN1 SCUBE1 SEMA6D SKA3 SLC36A4 SLC4A4 SLC71A1 SLC9A9 SYT6 TBC1D14 TCEAL7 TH TMA16 TMCC3 TMEM126A TRIL TSEN15 UCKL1 UNC5D UQCC4 USP51 ZIC5 ZNF439

Column: 41467_2023_37339_MOESM7_ESM.xlsx-Partial_buffering_TR_down-gene
Caption: estimated the time required to reach half of the steady-state mRNA abundance from the **4**  Supplementary Data 4
Genes (42): ALPL ARHGAP36 C11orf87 C19orf81 CD82 CDH23 DLL1 DLX2 DSG2 EPHA4 EPHB1 FEZF2 FGF19 FOXN4 FZD5 GABRB2 GLI3 GRAMD1C GRIK3 H1-2 H2BC11 HMGB2 LRRC1 MPPED2 NAALAD2 NMU NTS PHGDH PLXNC1 PTCH1 PTGIS RACGAP1 RMI2 S1PR1 SACK1D SCGN ST6GALNAC5 STRA6 TMEM45A USP1 USP10 USP44

Column: 41467_2023_37339_MOESM7_ESM.xlsx-TR-only_TR_down-gene
Caption: estimated the time required to reach half of the steady-state mRNA abundance from the **4**  Supplementary Data 4
Genes (77): ALG10B ARHGAP45 ARHGEF16 ARX ASCL1 BCL11A BLM CA8 CACNA1G CAPN6 CCSER1 CDC7 CEBPZOS DHRS2 DLK1 DLX1 DLX5 DLX6 DSC2 DSC3 DTL ESRRG FEZF1 FOXG1 FZD8 GAD2 GRM5 GRM8 H2BC12 HES5 ISL1 KHDRBS2 KIF20A LAMA1 LHX2 LIN28A LIN28B MCM2 MGST1 MIS18BP1 MPPED1 NNAT NOL4 NRXN3 NTNG2 PCSK5 PDE5A PDGFRA PIEZO2 PLAGL1 POLA1 PRDM16 RAD51AP1 RAD54L SFRP1 SHB SHISA2 SIX3 SLC15A4 SLC7A3 SLF1 SORCS1 SOX3 SOX6 TAFA1 THSD4 TMEM145 TMEM255A TOP2A TRERF1 VCAN VEGFA VSNL1 WNT5B XYLT1 ZIC3 ZNF726

Column: 41467_2023_37339_MOESM10_ESM.xlsx-transite_RBP-Gene
Caption: whose steady-state level changes are exclusively directed by half-life changes (Fig. 5h, Supplementary Data **7**)  Supplementary Data 7
Genes (126): A1CF ACO1 ANKHD1 ANKRD17 CELF3 CELF4 CELF5 CELF6 CIRBP CNOT4 CPEB2 CPEB3 CPEB4 DAZAP1 EIF2S1 EIF4B ELAVL1 ELAVL2 ELAVL3 ENOX1 ENOX2 ESRP1 ESRP2 FMR1 FXR1 FXR2 G3BP2 HNRNPA1 HNRNPA1L2 HNRNPA2B1 HNRNPA3 HNRNPC HNRNPCL1 HNRNPDL HNRNPF HNRNPH1 HNRNPH2 HNRNPL HNRNPR IGF2BP1 IGF2BP2 IGF2BP3 KHDRBS1 KHDRBS2 KHDRBS3 LIN28A LIN28B MATR3 MBNL1 MBNL2 MBNL3 MEX3B MEX3C MEX3D MSI1 MSI2 NOVA2 NUCLEOLIN PABPC1 PABPC1L PABPC3 PABPC4 PABPC5 PABPN1 PABPN1L PCBP1 PCBP2 PCBP3 PCBP4 PPRC1 PSPC1 PTBP1 PTBP2 PTBP3 QKI RALY RBFOX1 RBFOX2 RBFOX3 RBM24 RBM28 RBM3 RBM38 RBM4 RBM41 RBM42 RBM45 RBM46 RBM47 RBM4B RBM5 RBM6 RBM8A RBMS1 RBMS2 RBMS3 SAMD4A SAMD4B SART3 SF3B4 SFPQ SNRNP70 SNRPA SNRPB2 SRSF1 SRSF10 SRSF12 SRSF2 SRSF3 SRSF4 SRSF6 SRSF7 SRSF9 SYNCRIP TARDBP TIA1 U2AF2 YBX1 YBX2 YBX3 YTHDC1 ZC3H10 ZCRB1 ZFP36 ZNF638 ZRANB2
